Paper: PMC5684533
Gene lists read by software from the paper's tables and supplementary files (Rummagene). Names were converted to human gene symbols, whatever the organism studied; row order is not kept.

Column: mmc2.docx-0-ABL1
Caption: This panel is designed to enrich exons of 381 genes (**Supplementary Table 1**)  Supplementary Table 1Gene list of targeted deep sequencing (N=381)
Genes (38): APOBEC3A, ATR, BCL2, BRCA1, CARD11, CDC42, CDKN1B, CHEK2, CTNNB1, DOCK2, EPHB4, ETV5, FANCE, FGF14, FGFR4, GID4, HGF, IGF1R, ITK, KEAP1, MAML1, MEF2B, MSH2, NF1, NPM1, PARP1, PHF6, PNRC1, PTPN11, RAD52, ROBO2, SF3A1, SMARCA4, SRC, TBX3, TOP1, VHL, ZRSR2

Column: mmc2.docx-0-ABL2
Caption: This panel is designed to enrich exons of 381 genes (**Supplementary Table 1**)  Supplementary Table 1Gene list of targeted deep sequencing (N=381)
Genes (37): APOBEC3B, ATRX, BCL2A1, BRCA2, CASP8, CDC73, CDKN2A, CHUK, CUL4A, DOT1L, EPHB6, ETV6, FANCF, FGF19, FLT1, GNA11, H3C2, IGF2R, JAK1, KIT, MAP2K1, MEN1, MSH6, NF2, NRAS, NSD3, PARP2, PHLPP2, PPP2R1A, PTPRD, RAD54L, ROS1, SF3B1, SMARCB1, SRSF1, TET2, TP53

Column: mmc2.docx-0-ACVR1B
Caption: This panel is designed to enrich exons of 381 genes (**Supplementary Table 1**)  Supplementary Table 1Gene list of targeted deep sequencing (N=381)
Genes (36): AR, AURKA, BCL2L1, BRD2, CBFB, CCN6, CDH1, CDKN2B, CIC, CUL4B, EGFR, ERBB2, EWSR1, FANCG, FGF23, FLT3, GNA13, HLA-A, IKBKE, JAK2, KLF4, MAP2K2, MET, MTOR, NFE2L2, NSD1, PARP3, PIK3C3, PRDM1, RAF1, RPA1, SMARCD1, SRSF2, SRSF7, TERT, TRAF7

Column: mmc2.docx-0-AKT1
Caption: This panel is designed to enrich exons of 381 genes (**Supplementary Table 1**)  Supplementary Table 1Gene list of targeted deep sequencing (N=381)
Genes (37): ARAF, AURKB, BCL2L2, BRD3, CBL, CDH2, CDKN2C, CRBN, CYLD, ELMO1, ERBB3, EYA2, FANCI, FGF3, FLT4, GNAQ, HNF1A, IKZF1, JAK3, KLHL6, MAP2K4, MITF, MUTYH, NFKBIA, NTRK1, PARP4, PIK3CA, PRKAR1A, RAC1, RARA, RPTOR, SH2B3, SMO, STAG2, TGFBR2, TRRAP, WT1

Column: mmc2.docx-0-AKT2
Caption: This panel is designed to enrich exons of 381 genes (**Supplementary Table 1**)  Supplementary Table 1Gene list of targeted deep sequencing (N=381)
Genes (37): ARFRP1, AXIN1, BCL6, BRD4, CCND1, CDH20, CDX2, CREBBP, CYP17A1, EP300, ERBB4, EZH2, FANCL, FGF4, FOXA1, GNAS, HOXA3, IL7R, JUN, KMT2A, MAP3K1, MLH1, MYC, NKX2-1, NTRK2, PAX5, PIK3CG, PRKDC, RAC2, RB1, RUNX1, SKP2, SOCS1, STAT3, TIPARP, TSC1, WWP1

Column: mmc2.docx-0-AKT3
Caption: This panel is designed to enrich exons of 381 genes (**Supplementary Table 1**)  Supplementary Table 1Gene list of targeted deep sequencing (N=381)
Genes (37): ADGRA2, AMER1, ARID1A, AXL, BCOR, BRIP1, CCND2, CDH5, CEBPA, CRKL, DAXX, EPHA3, ERCC2, FANCM, FGF6, FOXL2, HRAS, INHBA, KAT6A, KMT2A, KRAS, MAP3K13, MYCL, NKX3-1, NTRK3, PBRM1, PIK3R1, PRPF40B, RAD50, REL, RUNX1T1, SLIT2, SOX10, STAT4, TMPRSS2, TSC2, XBP1

Column: mmc2.docx-0-ALK
Caption: This panel is designed to enrich exons of 381 genes (**Supplementary Table 1**)  Supplementary Table 1Gene list of targeted deep sequencing (N=381)
Genes (36): ARID1B, B2M, BCORL1, BTG1, CCND3, CDK12, CHD1, CRLF2, DDR2, EPHA5, ERG, FAT3, FGF7, FUBP1, GRIN2A, HSP90AA1, INPP4B, KDM5A, LMO1, MCL1, MYCN, NOTCH1, NUP93, PDGFRA, PIK3R2, PRSS8, RAD51, RET, SEMA3A, SMAD2, SOX2, STK11, TENT5C, TNFAIP3, TSHR, XPO1

Column: mmc2.docx-0-ALOX12B
Caption: This panel is designed to enrich exons of 381 genes (**Supplementary Table 1**)  Supplementary Table 1Gene list of targeted deep sequencing (N=381)
Genes (37): ARID2, BACH1, BCR, BTK, CCNE1, CDK4, CHD2, CSF1R, DIS3, EPHA6, ESR1, FANCA, FBXW7, FGFR1, GATA1, GSK3B, IDH1, INSR, KDM5C, KMT2C, LRP1B, MDM2, MYD88, NOTCH2, PAK3, PDGFRB, PKHD1, PTCH1, RAD51B, RICTOR, SEMA3E, SMAD3, SOX9, SUFU, TNFRSF14, U2AF1, XRCC3

Column: mmc2.docx-0-APC
Caption: This panel is designed to enrich exons of 381 genes (**Supplementary Table 1**)  Supplementary Table 1Gene list of targeted deep sequencing (N=381)
Genes (36): ASXL1, BAP1, BLM, CD79A, CDK6, CHD4, CTCF, DNMT1, EPHA7, ETV1, FANCC, FGF10, FGFR2, GATA2, GUCY1A2, IDH2, IRF4, KDM6A, LRP6, MDM4, MPL, NCOA3, NOTCH3, PAK5, PDK1, PLCG1, PTCH2, RAD51C, RNF43, SETBP1, SMAD4, SPEN, SYK, TNKS, U2AF2, ZNF217

Column: mmc2.docx-0-APCDD1
Caption: This panel is designed to enrich exons of 381 genes (**Supplementary Table 1**)  Supplementary Table 1Gene list of targeted deep sequencing (N=381)
Genes (36): ATM, BARD1, BRAF, CD79B, CDK8, CHEK1, CTNNA1, DNMT3A, EPHB1, ETV4, FANCD2, FGF12, FGFR3, GATA3, H3-3A, IGF1, IRS2, KDR, LTK, MED12, MRE11, NCOR1, NOTCH4, PALB2, PGR, PMS2, PTEN, RAD51D, ROBO1, SETD2, SMARCA1, SPOP, TBX22, TNKS2, USP9X, ZNF703
